Source: Rummagene, which extracts columns of genes from supplementary tables. Genes are given as human symbols even where the study used another organism, and not in the table's order.

Genes (5): STAT3, STAT1, STAT6, STAT2, STAT4
Column: v1.xml-Table_I-STAT_proteins

Paper: PMC3399024
